Paper: PMC5479237
Gene lists read by software from the paper's tables and supplementary files (Rummagene). Names were converted to human gene symbols, whatever the organism studied; row order is not kept.

Column: jcav08p1330.nxml--Gene_Symbol
Caption: cases in a public transcriptome GSE35452, we focused on genes related to ion transport (GO:00068**1**)  Summary of differentially expressed genes associated with ion transport (GO:0006811) in relation to response to CCRT in rectal carcinomaTCN1PLLPSCNN1ABEST2AKAP7GABRA2FXYD3CACNB2KCNJ2TRPM4
Genes (10): AKAP7, BEST2, CACNB2, FXYD3, GABRA2, KCNJ2, PLLP, SCNN1A, TCN1, TRPM4
